Paper: PMC4243240
Gene lists read by software from the paper's tables and supplementary files (Rummagene). Names were converted to human gene symbols, whatever the organism studied; row order is not kept.

Column: ncomms6457.nxml--GeneID
Caption: drugs under (pre-) clinical evaluation were mapped to the genes in the amplifications identified (**Table 2**)  Drug target genes at amplifications in 349 primary tumour samples of patients that ultimately developed distant metastasesClinically available targeted anticancer agent-related genesFGFR1FLT3FLT1HSP90AB1VEGFACDK8Cytotoxic drug-related genesADATUBB1Target genes of drugs for other indicationsDGAT1HRH3FNTACD40TNFSF13BTarget genes for drugs without apparent anticancer activityOPRL1CHRNA4OGFRNTSR1COL9A3CHRNB3CHRNA6F10COL4A2F7PDE7AAHCYCOL4A1
Genes (20): CD40 NTSR1 F10 OPRL1 COL4A2 PDE7A TNFSF13B FNTA AHCY F7 CHRNA6 ADA CHRNB3 CHRNA4 OGFR HRH3 TUBB1 COL4A1 DGAT1 COL9A3
